Source: Rummagene, which extracts columns of genes from supplementary tables. Genes are given as human symbols even where the study used another organism, and not in the table's order.

Genes (5): NF1, MLH1, APC, NF2, BRCA1
Column: v1.xml-Table_2-Gene

Paper: PMC5632948
